Source: Rummagene, which extracts columns of genes from supplementary tables. Genes are given as human symbols even where the study used another organism, and not in the table's order.

Genes (2410): A1CF, AAAS, AAMP, AAR2, AARS2, AARSD1, AASDHPPT, AASS, AATF, ABCA13, ABCB7, ABCC1, ABCD3, ABCE1, ABCF1, ABCF2, ABHD10, ABHD14B, ACAA1, ACAA2, ACACA, ACAD9, ACADM, ACADS, ACADSB, ACAP1, ACAT1, ACAT2, ACBD3, ACLY, ACOT2, ACOT7, ACOT8, ACP1, ACSL3, ACSL4, ACTA1, ACTA2, ACTB, ACTL6A, ACTN1, ACTN2, ACTR10, ACTR1A, ACTR1B, ACTR2, ACTR3, ACTR3B, ACYP2, ADAR, ADD2, ADGRL2, ADGRV1, ADSL, ADSS2, AFG2A, AFG2B, AFG3L2, AGAP3, AGK, AGL, AGO1, AGO2, AGO3, AGPAT2, AGPS, AHCY, AHNAK, AHSA1, AIFM1, AIMP1, AIMP2, AIP, AK2, AKAP11, AKAP8, AKAP8L, AKR1B1, AKR7L, AKT1S1, ALB, ALDH16A1, ALDH18A1, ALDH1A1, ALDH1B1, ALDH1L2, ALDH2, ALDH3A2, ALDH3B2, ALDH5A1, ALDH7A1, ALDH9A1, ALDOA, ALDOC, ALG1, ALK, ALOX12, ALS2, ALYREF, AMBRA1, AMOT, AMPD1, AMPD2, AMPH, AMY1A, AMY2B, ANAPC7, ANGPTL1, ANK2, ANKFY1, ANKLE1, ANKRD40, ANP32A, ANP32E, ANXA1, ANXA11, ANXA2, ANXA4, ANXA5, ANXA7, AP1B1, AP1M1, AP2A1, AP2A2, AP2B1, AP2M1, AP3D1, APBB1, APEH, APEX1, API5, APOD, APRT, ARAF, ARCN1, ARF1, ARF4, ARFGAP1, ARFGEF1, ARG1, ARHGAP8, ARHGDIA, ARHGEF12, ARID1A, ARID1B, ARIH1, ARL1, ARL2, ARMC6, ARNT, ARPC2, ARPC3, ARPC4, ARPC5, ASB3, ASH2L, ASL, ASMTL, ASNS, ASPH, ASPM, ATAD1, ATAD3A, ATAD3B, ATF3, ATG10, ATG101, ATG12, ATG13, ATG14, ATG16L1, ATG16L2, ATG2A, ATG2B, ATG3, ATG4A, ATG4B, ATG4C, ATG5, ATG7, ATG9B, ATIC, ATP13A3, ATP1A1, ATP1A2, ATP1B1, ATP1B3, ATP2A1, ATP2A2, ATP2A3, ATP2B1, ATP2B3, ATP5F1A, ATP5F1B, ATP5F1C, ATP5MF, ATP5MK, ATP5PB, ATP5PO, ATP6V1B2, ATP6V1G2, ATP6V1H, ATP8A1, ATXN10, ATXN2, AUP1, AURKA, AURKB, AZGP1, B3GALT6, BABAM2, BAG2, BAG3, BAG4, BAG5, BAIAP2L1, BANF1, BANP, BBS4, BCAS2, BCAS3, BCCIP, BCKDHB, BCKDK, BCL7C, BCR, BCS1L, BECN1, BET1, BIRC2, BIRC3, BLMH, BLOC1S5, BLVRA, BPNT1, BRCC3, BRD9, BRIX1, BRPF1, BRSK2, BSDC1, BSG, BTBD8, BTF3, BUB3, C17orf75, C1QBP, C1orf35, C8orf33, C9, C9orf72, CA2, CA8, CAB39, CAB39L, CACYBP, CAD, CALM1, CALML3, CALML5, CALR, CALU, CAMK2A, CAMK2D, CAMK2G, CAMKK2, CAND1, CANX, CAPNS1, CAPRIN1, CAPZA1, CAPZB, CARM1, CASP14, CAT, CBR1, CBR3, CBS, CBX3, CCAR1, CCAR2, CCDC124, CCDC47, CCDC6, CCDC88A, CCNB1, CCNL2, CCP110, CCT2, CCT3, CCT4, CCT5, CCT6A, CCT7, CCT8, CD2BP2, CD93, CDC25C, CDC27, CDC37, CDC42EP1, CDC45, CDC5L, CDC7, CDCA2, CDK15, CDK3, CDK4, CDK5, CDK5RAP1, CDKAL1, CDKN2A, CDS2, CDSN, CEBPB, CEBPG, CELF1, CEP170, CEP170B, CEP78, CEPT1, CETN3, CFHR2, CFL1, CFL2, CHAF1B, CHCHD4, CHD4, CHEK1, CHORDC1, CHPT1, CHRNB2, CHTF18, CHTOP, CIRBP, CISD1, CKAP4, CKAP5, CKB, CLCC1, CLCN3, CLGN, CLIC1, CLIC4, CLINT1, CLN3, CLN6, CLNK, CLPB, CLPTM1L, CLPX, CLTA, CLTC, CLTCL1, CLU, CMAS, CMSS1, CNDP2, CNKSR1, CNN3, CNNM3, CNP, CNPY2, COL18A1, COMT, COPA, COPB1, COPB2, COPE, COPG1, COPG2, COPS2, COPS3, COPS4, COPS5, COPS8, COQ5, COQ8A, CORO1C, COTL1, COX11, COX15, COX16, COX5A, COXFA4, CPA4, CPNE1, CPNE3, CPNE7, CPOX, CPSF1, CPSF2, CPSF3, CPSF6, CPT1A, CPVL, CRABP2, CRAMP1, CRBN, CRKL, CRNN, CRYBG3, CS, CSE1L, CSNK1D, CSNK1G3, CSNK2A1, CST6, CSTA, CSTB, CSTF1, CTBP1, CTH, CTNNBL1, CTNND1, CTPS1, CTPS2, CTSB, CTSD, CTTN, CUEDC1, CUL2, CUL3, CUL4B, CUX1, CWF19L1, CYB5R3, CYC1, CYCS, CYFIP2, CYP2S1, CYRIB, DAAM2, DACT3, DAD1, DAP3, DARS1, DARS2, DAZAP1, DBN1, DBNL, DBP, DCAF1, DCAF11, DCAF16, DCAF17, DCAF5, DCAF7, DCAF8, DCAKD, DCD, DCLRE1C, DCTN1, DCTN2, DCTPP1, DCUN1D1, DDA1, DDB1, DDB2, DDHD1, DDI2, DDIT3, DDOST, DDT, DDX1, DDX17, DDX18, DDX19A, DDX19B, DDX20, DDX21, DDX23, DDX24, DDX27, DDX39A, DDX3X, DDX41, DDX46, DDX47, DDX5, DDX50, DDX54, DDX59, DDX6, DEK, DENND4B, DENND4C, DEPDC1, DERA, DES, DET1, DFFA, DGKE, DHCR7, DHFR, DHRS7B, DHX15, DHX16, DHX29, DHX30, DHX36, DHX37, DHX40, DHX8, DHX9, DIABLO, DIAPH1, DIMT1, DIP2B, DIS3, DKC1, DLAT, DLD, DLGAP3, DLST, DNA2, DNAAF4, DNAAF5, DNAJA1, DNAJA2, DNAJA3, DNAJB1, DNAJB11, DNAJB12, DNAJB4, DNAJB5, DNAJB6, DNAJC10, DNAJC13, DNAJC16, DNAJC7, DNAJC9, DNM1L, DNM2, DNPEP, DOCK1, DOCK11, DOCK7, DOK7, DPF2, DPH6, DPM1, DPRX, DPYSL2, DRG1, DRG2, DSC1, DSC3, DSEL, DSG1, DSG4, DSP, DSTN, DTL, DTNA, DTX3L, DTYMK, DUSP11, DUT, DYNC1H1, DYNC1LI1, DYNC1LI2, DYNC2LI1, DYNLL1, DYNLL2, DYNLRB2, DYNLT1, DZIP3, EBNA1BP2, ECH1, ECHDC1, ECHS1, ECPAS, EDARADD, EDC3, EEF1A1, EEF1A2, EEF1B2, EEF1D, EEF1G, EEF2, EFTUD2, EIF1AY, EIF2AK2, EIF2B1, EIF2S1, EIF2S2, EIF2S3, EIF3A, EIF3B, EIF3C, EIF3D, EIF3F, EIF3H, EIF3I, EIF3M, EIF4A1, EIF4A3, EIF4B, EIF4G1, EIF4G2, EIF4G3, EIF4H, EIF5, EIF5A, EIF5A2, EIF5B, EIF6, ELAC2, ELAVL1, ELAVL2, ELOB, ELOC, ELOVL1, ELP1, ELP4, EMC1, EMD, EMILIN3, EML1, EML2, EML4, ENO1, ENO2, ENO3, ENPP1, ENY2, EPB41L2, EPDR1, EPHB2, EPN1, EPPK1, EPRS1, ERAL1, ERC1, ERH, ERLIN1, ERLIN2, ERN2, ERP29, ERP44, ESCO1, ESD, ESYT1, ESYT2, ETFA, ETFB, ETHE1, EWSR1, EXOSC10, EXOSC2, EXOSC3, EXOSC4, EXOSC5, EXOSC6, EXOSC7, EXOSC9, EZR, F7, FABP7, FAF1, FAF2, FAM120A, FAM162A, FAM184A, FAM3C, FAM91A1, FANCD2, FANCI, FAR1, FARSA, FARSB, FASN, FAU, FBL, FBXO22, FBXO28, FBXO9, FCN1, FEN1, FGFR1, FHL1, FHL3, FKBP1A, FKBP3, FKBP4, FKBP5, FKBP8, FLCN, FLG, FLII, FLNA, FLNB, FLNC, FLOT1, FLYWCH1, FMR1, FN3KRP, FNBP1, FNIP1, FNTA, FOXJ3, FOXK1, FOXK2, FOXO3, FREM1, FREM2, FSCN1, FTSJ3, FUBP1, FUBP3, FUCA2, FUNDC1, FUS, FXR1, FXR2, FYCO1, G3BP1, G3BP2, GABARAP, GABARAPL1, GABARAPL2, GABRB2, GAK, GALK1, GAN, GANAB, GAPDH, GART, GATD3, GBE1, GBF1, GCAT, GCDH, GCFC2, GCLM, GCN1, GDI1, GDI2, GEMIN4, GEMIN5, GFAP, GFM1, GFPT1, GFPT2, GGCX, GGH, GGT7, GIGYF1, GIGYF2, GLA, GLB1L, GLG1, GLO1, GLRX3, GLUD1, GMDS, GMPPA, GMPPB, GMPS, GNA13, GNAI3, GNAL, GNB2, GNE, GNL3, GNPNAT1, GOLGA3, GOLPH3L, GOSR1, GOT1, GOT2, GPAT3, GPAT4, GPC4, GPC6, GPD2, GPHN, GPHRA, GPI, GPN1, GPN3, GPRASP1, GPRASP2, GPX1, GPX4, GRB2, GRHPR, GRM6, GRPEL1, GRSF1, GRWD1, GSDMA, GSK3B, GSN, GSPT1, GSR, GSS, GSTM2, GSTM3, GSTO1, GSTP1, GSTZ1, GTF2B, GTF2I, GTF3C1, GTF3C3, GTF3C4, GTF3C5, GTPBP1, GTPBP4, GTPBP6, GUF1, GYG1, GYS1, GYS2, H1-0, H1-10, H1-2, H2AC12, H2AC8, H2AZ2, H2BC13, H2BC21, H4C9, HACD3, HACL2, HADH, HADHA, HADHB, HAL, HAT1, HAUS5, HAX1, HBS1L, HDAC1, HDAC2, HDDC2, HDGF, HDHD5, HDLBP, HELLS, HERC5, HFE, HGH1, HIF1A, HIF1AN, HK1, HK2, HK3, HLA-A, HLA-B, HLTF, HM13, HMGB2, HMOX2, HNRNPA0, HNRNPA1, HNRNPA2B1, HNRNPA3, HNRNPAB, HNRNPC, HNRNPCL1, HNRNPD, HNRNPDL, HNRNPF, HNRNPH1, HNRNPH2, HNRNPH3, HNRNPK, HNRNPL, HNRNPM, HNRNPR, HNRNPU, HNRNPUL1, HNRNPUL2, HOOK3, HP1BP3, HPN, HPRT1, HPS3, HPS5, HSBP1, HSD17B10, HSD17B12, HSD17B4, HSDL2, HSP90AA1, HSP90AB1, HSP90B1, HSPA14, HSPA1B, HSPA1L, HSPA2, HSPA4, HSPA4L, HSPA5, HSPA6, HSPA8, HSPA9, HSPB1, HSPB8, HSPBP1, HSPD1, HSPE1, HSPH1, HTATSF1, HTRA2, HUWE1, IARS1, IARS2, IDH1, IDH2, IDH3A, IDH3B, IDH3G, IDI1, IFT172, IFT52, IFT56, IFT81, IGBP1, IGF2BP1, IGF2BP2, IGF2BP3, IKBKE, IL31RA, ILF2, ILF3, ILKAP, IMMT, IMPDH2, INA, INTS1, INTS3, INTS6, IP6K3, IPO11, IPO4, IPO5, IPO7, IPO9, IQCH, IQGAP1, IQGAP2, IRAK1, IRGQ, IRS4, ISOC1, ISYNA1, ITGA1, ITGB1, ITGB5, ITPA, ITPR1, IVL, IWS1, JAG2, JUP, KARS1, KATNAL2, KBTBD6, KBTBD7, KBTBD8, KCMF1, KCNH2, KCTD12, KDELR3, KDM1A, KDM5C, KDR, KEAP1, KHDRBS1, KHSRP, KIF11, KIF23, KIF2A, KIF2C, KIF5B, KLF10, KLHDC2, KLHL12, KLHL22, KLHL24, KLHL8, KLHL9, KPNA2, KPNA3, KPNA4, KPNB1, KRR1, KRT1, KRT10, KRT13, KRT14, KRT16, KRT17, KRT18, KRT19, KRT2, KRT23, KRT24, KRT27, KRT28, KRT3, KRT31, KRT33B, KRT35, KRT36, KRT38, KRT4, KRT5, KRT6A, KRT6B, KRT6C, KRT71, KRT72, KRT73, KRT75, KRT76, KRT77, KRT78, KRT79, KRT8, KRT80, KRT81, KRT82, KRT84, KRT85, KRT9, KTN1, KYAT3, L2HGDH, LAGE3, LAMB1, LAMB4, LAMC1, LAMP1, LANCL1, LAP3, LARP1, LARP4, LARP7, LARS1, LAS1L, LASP1, LAT, LBR, LCMT1, LCMT2, LCN1, LDHA, LDHAL6B, LDHB, LGALS3, LGALS3BP, LGALS7, LGMN, LIG1, LIG3, LIMA1, LLGL1, LLGL2, LMNA, LMNB1, LONP1, LPCAT1, LPCAT4, LRBA, LRPPRC, LRRC15, LRRC41, LRRC47, LRRC49, LRRC59, LRRFIP1, LSM12, LSM14B, LTA4H, LTBP1, LTF, LTO1, LUC7L2, LUC7L3, LYAR, LYPLA1, LYPLAL1, LYZ, M6PR, MAD2L1, MAGED1, MAGED2, MAP1A, MAP1B, MAP1LC3A, MAP1LC3B, MAP1LC3C, MAP1S, MAP3K15, MAP3K5, MAP3K6, MAP4, MAP7D1, MAPK1, MAPK14, MAPK3, MAPK6, MAPRE2, MARCKSL1, MARK1, MARK2, MAST3, MAT2A, MAT2B, MATR3, MCCC2, MCM2, MCM3, MCM4, MCM5, MCM6, MCM7, MCM8, MCMBP, MCTS1, MDH1, MDH2, MDN1, MED4, MELK, MFF, MFN1, MGST3, MICOS13, MICU1, MICU2, MIF, MKI67, MKLN1, MLEC, MLF1, MLF2, MLLT11, MLST8, MMACHC, MME, MMS19, MMUT, MOCS3, MOGS, MON1A, MON1B, MOV10, MPHOSPH10, MPHOSPH8, MPP2, MPV17, MRE11, MRPL10, MRPL12, MRPL16, MRPL37, MRPL38, MRPL45, MRPS15, MRPS16, MRPS2, MRPS22, MRPS23, MRPS24, MRPS25, MRPS26, MRPS27, MRPS28, MRPS31, MRPS33, MRPS9, MRTO4, MSH2, MSH6, MSI1, MSI2, MSN, MT-CO2, MTA1, MTA2, MTAP, MTCL3, MTDH, MTERF4, MTFR1, MTHFD1, MTHFD1L, MTHFD2, MTM1, MTMR10, MTMR12, MTMR2, MTOR, MTPAP, MTPN, MTREX, MTX1, MTX2, MVK, MYBBP1A, MYCBP2, MYH1, MYH10, MYH2, MYH4, MYH7, MYH9, MYL11, MYL6, MYO1A, MYO1B, MYO1C, MYO6, MYO9B, NAA10, NAA15, NAA50, NACA, NAIF1, NALCN, NAMPT, NANS, NAP1L1, NAP1L4, NAPA, NAPG, NARS1, NASP, NAT10, NBR1, NCAPD2, NCAPG, NCAPG2, NCAPH, NCBP1, NCBP3, NCF4, NCLN, NCOA5, NCOA7, NDC1, NDRG1, NDUFA10, NDUFA5, NDUFA8, NDUFA9, NDUFAF3, NDUFAF4, NDUFS1, NDUFS2, NDUFS3, NDUFS7, NDUFS8, NECTIN2, NEDD1, NEDD4, NEDD8, NEFM, NEK6, NEK7, NEK9, NET1, NFAT5, NFATC4, NFIL3, NFKB1, NIP7, NIPSNAP1, NIPSNAP2, NIT1, NKRF, NLN, NMD3, NME1, NME3, NMNAT1, NMT1, NMT2, NNT, NOC3L, NOC4L, NOLC1, NOM1, NOMO1, NONO, NOP16, NOP53, NOP56, NOP58, NPEPPS, NPHS2, NPLOC4, NPM1, NPM3, NPRL2, NPTXR, NPY2R, NR2F1, NRAS, NRBF2, NRP1, NSF, NSMAF, NSUN2, NSUN4, NT5C, NT5DC1, NT5DC2, NTPCR, NUBP2, NUBPL, NUCB2, NUCLEOLIN, NUDC, NUDCD3, NUDT1, NUDT12, NUDT21, NUDT5, NUFIP2, NUP107, NUP133, NUP155, NUP160, NUP188, NUP205, NUP210, NUP214, NUP37, NUP62, NUP85, NUP93, NUP98, NXF1, NXPH4, OAT, OBSL1, OGA, OGFR, OGT, OLA1, OLFML2A, OPA1, OPTN, OR2T33, ORC3, ORC5, OSBPL3, OSBPL5, OSBPL8, OSGEP, OTUB1, OXCT1, OXSR1, P4HA1, P4HB, PA2G4, PAAF1, PABIR2, PABPC1, PABPC4, PABPN1, PACSIN2, PAFAH1B1, PAICS, PAIP2, PAK4, PALS1, PANK4, PAPSS1, PARD6B, PARK7, PARP1, PARP10, PARP2, PARS2, PASK, PATJ, PBDC1, PCBD1, PCBP1, PCBP2, PCDH11X, PCK2, PCM1, PCMT1, PCNA, PCYOX1, PDCD11, PDCD2L, PDCD5, PDCD6, PDCD6IP, PDCL, PDE4A, PDGFRB, PDHA1, PDHA2, PDHB, PDIA3, PDIA4, PDIA6, PDPK1, PDS5A, PDXK, PDXP, PDZD11, PEBP1, PEF1, PELI1, PES1, PEX3, PFAS, PFDN2, PFDN5, PFDN6, PFKL, PFKM, PFKP, PFN1, PFN2, PGAM2, PGAM4, PGAM5, PGBD2, PGD, PGGHG, PGK1, PGLS, PGM1, PGRMC1, PHACTR4, PHB1, PHB2, PHC3, PHGDH, PHLPP1, PHPT1, PI4K2A, PI4KB, PIAS1, PIGR, PIGS, PIH1D1, PIK3C2A, PIK3C3, PIK3CG, PIK3R4, PIP, PIP4K2C, PITHD1, PITRM1, PKLR, PKM, PKN2, PKP1, PKP2, PKP3, PKP4, PLA2G4F, PLCG1, PLD3, PLEC, PLK1, PLOD1, PLOD2, PLOD3, PLP2, PLPP6, PLRG1, PLXNA3, PMM2, PMPCB, PMVK, PNKD, PNPLA7, POF1B, POFUT2, POLA1, POLA2, POLD2, POLD3, POLDIP2, POLG2, POLR1A, POLR1B, POLR1C, POLR2A, POLR2B, POLR2E, POLR2H, POLR3A, POLRMT, POP1, POP7, PPA1, PPARGC1B, PPIA, PPIB, PPIH, PPIL3, PPIP5K1, PPM1A, PPM1F, PPM1G, PPM1K, PPME1, PPOX, PPP1CA, PPP1CB, PPP1CC, PPP1R15A, PPP1R3D, PPP1R3F, PPP2CA, PPP2R1A, PPP2R1B, PPP2R2A, PPP2R2B, PPP2R2D, PPP2R3B, PPP4C, PPP4R3A, PPP5C, PPP6C, PPP6R3, PRAF2, PRDX1, PRDX2, PRDX3, PRDX4, PRDX5, PRDX6, PREB, PRH1, PRICKLE2, PRIM2, PRKAA1, PRKAA2, PRKAB1, PRKAB2, PRKACB, PRKAG1, PRKAG2, PRKAR1A, PRKAR2A, PRKCI, PRKCSH, PRKCZ, PRKDC, PRMT1, PRMT3, PRMT5, PRMT6, PRMT7, PRP4K, PRPF19, PRPF38B, PRPF39, PRPF8, PRPH, PRPS1, PRPS1L1, PRPS2, PRPSAP2, PRRC2A, PRRC2B, PRSS1, PRSS3, PSAT1, PSEN1, PSMA2, PSMA3, PSMA4, PSMA5, PSMA6, PSMA7, PSMB1, PSMB2, PSMB3, PSMB5, PSMB6, PSMB7, PSMC1, PSMC2, PSMC3, PSMC4, PSMC5, PSMC6, PSMD1, PSMD10, PSMD11, PSMD12, PSMD13, PSMD14, PSMD2, PSMD3, PSMD4, PSMD6, PSMD7, PSMD9, PSME2, PSME3, PSPC1, PTBP1, PTBP2, PTBP3, PTCD3, PTDSS1, PTGES2, PTGES3, PTOV1, PTPN14, PTPRA, PTPRCAP, PTPRN, PTRH2, PTX3, PUF60, PUM1, PURA, PUS1, PWP1, PWP2, PXDC1, PYCR1, PYCR2, PYCR3, PYGB, PYGL, PYGM, QNG1, QPCT, QSOX2, QTRT2, RAB11B, RAB11FIP2, RAB15, RAB1A, RAB21, RAB24, RAB33B, RAB34, RAB3B, RAB3GAP1, RAB3GAP2, RAB5C, RAB6B, RAB7A, RAB9A, RABGAP1, RABGAP1L, RABL3, RACK1, RAD23B, RAD51, RAD54L2, RADX, RAE1, RALGPS2, RALY, RAN, RANBP2, RANBP6, RANBP9, RANGAP1, RAP1B, RAP1GDS1, RARS1, RARS2, RASSF1, RASSF2, RASSF3, RASSF4, RASSF5, RB1CC1, RBBP4, RBBP7, RBFA, RBFOX2, RBM14, RBM15, RBM22, RBM26, RBM27, RBM28, RBM3, RBM34, RBM39, RBM4, RBMS1, RBMX, RBMXL2, RCBTB1, RCC1, RCC2, RCCD1, RCN1, RCN2, RDH11, RDX, RFC1, RFC2, RFC3, RFC4, RFC5, RFT1, RGPD4, RGPD5, RGS22, RHBDD1, RHBDD2, RHOT2, RHOU, RHOXF1, RICTOR, RIF1, RINT1, RIOX2, RMC1, RNF214, RNF25, RNF40, RNH1, RNMT, RNPEP, RNPS1, RO60, RPA1, RPA2, RPA3, RPAP1, RPL10A, RPL10L, RPL11, RPL12, RPL13, RPL13A, RPL14, RPL15, RPL17, RPL18, RPL18A, RPL19, RPL21, RPL22, RPL22L1, RPL23, RPL23A, RPL24, RPL26, RPL26L1, RPL27, RPL28, RPL3, RPL30, RPL31, RPL35, RPL35A, RPL36, RPL36AL, RPL37A, RPL38, RPL4, RPL5, RPL6, RPL7, RPL7A, RPL7L1, RPL8, RPL9, RPLP0, RPLP1, RPLP2, RPN1, RPN2, RPP14, RPP30, RPS10, RPS11, RPS12, RPS13, RPS14, RPS15, RPS15A, RPS16, RPS17, RPS18, RPS19, RPS2, RPS20, RPS21, RPS23, RPS24, RPS25, RPS27A, RPS27L, RPS29, RPS3, RPS3A, RPS4X, RPS5, RPS6, RPS7, RPS8, RPS9, RPSA, RPTN, RRBP1, RRM1, RRP12, RRP1B, RRS1, RSAD1, RSBN1, RSL1D1, RTCA, RTCB, RTEL1, RTL6, RTRAF, RUBCN, RUBCNL, RUNDC3B, RUSF1, RUVBL1, RUVBL2, S100A7, S100A8, S100A9, SACK1H, SAE1, SAFB, SAFB2, SAMD8, SAMHD1, SAMM50, SAP18, SARNP, SARS2, SART1, SART3, SAV1, SBDS, SBF2, SCAMP3, SCARB1, SCFD1, SCOC, SCRIB, SCRN1, SDC1, SDC2, SDE2, SDF2L1, SDF4, SDHA, SDHB, SEC13, SEC16A, SEC22B, SEC23A, SEC23B, SEC23IP, SEC24A, SEC24B, SEC24C, SEC24D, SEC31A, SEC61A1, SEC61A2, SEC61B, SEC63, SEH1L, SELENOH, SENP3, SEPHS2, SERBP1, SERPINB1, SERPINB12, SERPINB4, SERPINB5, SERPINB6, SERPINH1, SET, SETBP1, SF1, SF3A1, SF3A3, SF3B1, SF3B2, SF3B3, SF3B4, SF3B6, SFN, SFPQ, SFRP4, SFXN1, SFXN2, SFXN3, SFXN4, SGF29, SGO1, SGPL1, SH3BGRL, SH3GLB1, SH3GLB2, SH3PXD2A, SHMT1, SHMT2, SHPRH, SIGLEC7, SIGMAR1, SIRT1, SIX1, SIX4, SKIC2, SKIL, SKP1, SKP2, SLC12A7, SLC16A1, SLC1A3, SLC1A5, SLC25A1, SLC25A10, SLC25A11, SLC25A12, SLC25A13, SLC25A19, SLC25A22, SLC25A3, SLC25A4, SLC25A43, SLC25A5, SLC25A6, SLC27A1, SLC27A4, SLC35E1, SLC37A4, SLC39A10, SLC39A7, SLC3A2, SLC44A1, SLC4A7, SLC5A3, SLC5A6, SLC7A1, SLC7A5, SLIRP, SLK, SLMAP, SMARCA4, SMARCB1, SMARCC1, SMARCC2, SMARCD1, SMARCE1, SMC1A, SMC2, SMC3, SMC4, SMCHD1, SMCR8, SMG6, SMN1, SMO, SMU1, SNAP23, SNAP29, SNAP47, SNAPC1, SNAPC3, SNAPC4, SND1, SNRNP200, SNRNP40, SNRNP70, SNRPA, SNRPB, SNRPB2, SNRPC, SNRPD1, SNRPD2, SNRPD3, SNRPE, SNRPF, SNRPG, SNW1, SNX18, SNX2, SNX4, SNX9, SOD1, SOD2, SORBS1, SORD, SORL1, SORT1, SPAG9, SPC25, SPR, SPTAN1, SPTBN1, SPTLC1, SQSTM1, SRBD1, SRM, SRP14, SRP54, SRP68, SRP72, SRP9, SRPK1, SRPRB, SRPX, SRRM1, SRRM2, SRRT, SRSF1, SRSF10, SRSF11, SRSF2, SRSF3, SRSF4, SRSF5, SRSF6, SRSF7, SRSF9, SS18, SS18L1, SSB, SSBP1, SSR1, SSR3, SSR4, SSRP1, ST13, STAU1, STBD1, STIM1, STIM2, STIP1, STK11, STK11IP, STK3, STK39, STK4, STMN1, STOML2, STRADA, STRADB, STRAP, STRBP, STRN, STRN3, STT3A, STUB1, STX10, STX12, STX18, STX5, STX6, STX7, STX8, STXBP3, SUB1, SUCLA2, SUCLG1, SUCLG2, SUGT1, SUMO2, SUPT16H, SUPT5H, SUPV3L1, SWAP70, SYNC, SYNCRIP, SYNE1, SYNE2, SYT14, TAF1, TAF15, TAF2, TAGLN2, TALDO1, TANK, TAOK1, TARDBP, TARS1, TARS2, TARS3, TBC1D15, TBC1D23, TBC1D2B, TBC1D4, TBC1D5, TBC1D7, TBC1D9B, TBCA, TBCB, TBCE, TBK1, TBKBP1, TBL2, TBL3, TCEAL1, TCEAL2, TCOF1, TCP1, TCP11L1, TDP1, TECPR1, TECPR2, TECR, TEDC1, TEFM, TELO2, TES, TEX10, TEX264, TFAM, TFB1M, TFB2M, TFCP2, TFG, TFIP11, TFRC, TGFB1I1, TGFBRAP1, TGM1, TGM3, THADA, THEM6, THRAP3, THTPA, TIA1, TIAL1, TIMM13, TIMM23, TIMM44, TIMM50, TIPRL, TJP1, TJP2, TK1, TKT, TM9SF1, TMC1, TMED10, TMED2, TMED5, TMEM109, TMEM160, TMEM165, TMEM259, TMEM263, TMEM33, TMEM35A, TMEM41B, TMEM44, TMEM9, TMLHE, TMPO, TMX1, TMX3, TNIK, TNNT3, TNPO1, TNRC6A, TNRC6B, TOP1, TOP3A, TOR1AIP2, TP53, TP53BP2, TP53TG5, TPI1, TPM1, TPM3, TPM4, TPP1, TPR, TPT1, TRA2A, TRA2B, TRABD, TRAF2, TRAF3, TRAF4, TRAM1, TRAP1, TRAPPC12, TRAPPC2L, TRAPPC3, TRAPPC4, TRAPPC5, TRAPPC8, TRAPPC9, TRIM21, TRIM25, TRIM28, TRIM33, TRIP13, TRMT10C, TRMT11, TRMT1L, TRMT2A, TRMT6, TRMT61A, TRPM6, TRPM7, TRPT1, TRUB1, TRUB2, TSC1, TSFM, TSLIG3A, TSLIG3B, TSNARE1, TSPYL1, TSR1, TSR2, TTBK2, TTC24, TTC27, TTC7B, TTK, TTLL12, TTN, TUBA1A, TUBA1C, TUBA3C, TUBA4A, TUBA4B, TUBAL3, TUBB, TUBB1, TUBB2A, TUBB2B, TUBB3, TUBB4B, TUBB6, TUBG1, TUBGCP2, TUBGCP3, TUFM, TULP3, TUT4, TUT7, TWF2, TWNK, TXLNA, TXN, TXNDC17, TXNRD1, TYSND1, U2AF1, U2AF2, U2SURP, UBA1, UBA5, UBE2G2, UBE2L3, UBE2M, UBE3C, UBP1, UCHL1, UCK2, UFC1, UFM1, UGGT1, UGT2B11, ULK1, ULK2, ULK3, UMPS, UNC45A, UPF1, UQCRC2, UQCRQ, UROD, USO1, USP10, USP11, USP14, USP15, USP39, USP4, USP47, USP5, USP54, USP7, USP9X, UTP18, UTRN, UVRAG, VAMP2, VAMP3, VAMP4, VAMP7, VANGL1, VANGL2, VAPB, VARS1, VAT1, VBP1, VCL, VCP, VDAC1, VDAC2, VDAC3, VIM, VIRMA, VPS13C, VPS13D, VPS18, VPS26A, VPS26B, VPS28, VPS29, VPS33A, VPS35, VPS41, VPS4A, VPS4B, VTA1, VTI1A, VTI1B, VTN, WAC, WAPL, WARS1, WASHC3, WBP2, WDFY3, WDHD1, WDR1, WDR18, WDR20, WDR25, WDR35, WDR36, WDR41, WDR45, WDR45B, WDR5, WDR62, WDR75, WDR77, WDR82, WDTC1, WIPI1, WIPI2, WRNIP1, WTAP, WWC1, XIAP, XIRP2, XPNPEP3, XPO1, XPO5, XPO7, XPOT, XRCC1, XRCC4, XRCC5, XRCC6, XRN2, YAE1, YARS2, YBX1, YBX3, YIF1A, YLPM1, YME1L1, YTHDC1, YTHDC2, YTHDF1, YTHDF2, YWHAB, YWHAE, YWHAG, YWHAH, YWHAQ, YWHAZ, ZBTB18, ZC3H4, ZC3HAV1, ZC3HAV1L, ZCCHC3, ZFR, ZNF24, ZNF326, ZNF492, ZNF620, ZNF622, ZNF652, ZNF692, ZNF768, ZNF804A, ZNG1B, ZNRD2, ZWINT
Column: NIHMS208952-supplement-3.xlsx-Complete_MS_data-Symbol
Caption: the 6 human ATG8 proteins, we identified 67 HCIPs (Fig. 3a,b, Supplementary Fig. S8a, **Table S2**)

Genes (82): ANKFY1, ATG10, ATG101, ATG12, ATG13, ATG14, ATG2A, ATG2B, ATG3, ATG4B, ATG5, ATG7, ATG9A, ATG9B, CCAR1, CDC37, CLINT1, DDA1, DNAAF4, DOCK1, DZIP3, FAM184A, FNBP1, FNIP1, FUNDC1, FYCO1, GABARAP, GABARAPL1, KBTBD6, KBTBD7, MAP1B, MON1A, NBR1, NEDD4, NEK9, NIPSNAP1, NIPSNAP2, NRBF2, NSMAF, PDCD6IP, PEBP1, PI4K2A, PIK3C2A, PIK3C3, PRKAA1, PRKAA2, PTOV1, RAB3GAP1, RABGAP1, RASSF5, RB1CC1, RMC1, RUBCNL, SAV1, SLC27A4, SNAP29, STBD1, STK3, STK4, TBC1D15, TBC1D2B, TBC1D9B, TECPR1, TECPR2, TMEM160, TRAPPC12, TRAPPC4, TRAPPC5, TRAPPC8, TSC1, UBA5, ULK2, USP10, USP11, VPS13D, WDR45, WDR45B, WDR62, WIPI1, WIPI2, ZNRD2, ZWINT
Column: NIHMS208952-supplement-7.xlsx--GFP-MAP1LC3B; NIHMS208952-supplement-7.xlsx--GFP-MAP1LC3B_1
Caption: and this was increased to 38 genes in the presence of rapamycin (Fig. 5c, **Supplementary Table S6**)

Genes (70): ANKFY1, ATG10, ATG101, ATG12, ATG13, ATG2A, ATG3, ATG5, ATG7, ATG9A, ATG9B, CDC37, CLINT1, DDA1, DNAAF4, DOCK1, FNBP1, FNIP1, FUNDC1, FYCO1, GABARAPL1, KBTBD6, KBTBD7, KEAP1, MAP1B, NBR1, NEDD4, NEK9, NIPSNAP1, NIPSNAP2, NSMAF, PDCD6IP, PEBP1, PI4K2A, PIK3C2A, PIK3C3, PRKAA1, PRKAA2, PTOV1, RABGAP1, RASSF5, RB1CC1, RMC1, RUBCNL, SAV1, SLC27A4, SNAP29, STK3, STK4, TBC1D15, TBC1D2B, TBC1D9B, TECPR1, TECPR2, TMEM160, TRAPPC12, TRAPPC5, TSC1, UBA5, ULK2, USP10, USP11, VPS13D, WDR45, WDR45B, WDR62, WIPI1, WIPI2, ZNRD2, ZWINT
Column: NIHMS208952-supplement-7.xlsx--GFP-GABARAP
Caption: and this was increased to 38 genes in the presence of rapamycin (Fig. 5c, **Supplementary Table S6**)

Genes (5): GABARAP, GABARAPL1, GABARAPL2, MAP1LC3A, MAP1LC3B
Column: NIHMS208952-supplement-4.xlsx-ATG8s_Wildtype-Bait; NIHMS208952-supplement-4.xlsx-ATG8s_Delta_Glycine_Mutant-Bait
Caption: including FNIP1, which was also found in association with GABARAP (Supplementary Tables S2 and **S3**)

Genes (725): ACACA, ACADM, ACAT1, ACTA2, ACTB, ACTL6A, AGL, AGO1, AGO2, AHCY, AHSA1, AIFM1, AIMP2, AK2, ALB, ALDH1B1, ALDH3A2, ALYREF, AMOT, AMPD1, ANK2, ANP32E, ANXA7, AP2A1, AP2A2, AP2B1, APOD, ARG1, ASCC2, ASPH, ATG4A, ATG4B, ATG7, ATP1A1, ATP1A2, ATP5F1A, ATP5F1B, ATXN2L, AZGP1, BAG2, BAG4, BCAS2, BOP1, BRIX1, BUB3, C1QBP, C1QTNF8, C1orf35, C8orf33, CA1, CAD, CALR, CALU, CANX, CAPRIN1, CAPZA1, CARM1, CBR1, CBR3, CCP110, CCT2, CCT3, CCT4, CCT5, CCT6A, CCT7, CCT8, CDC37, CDC5L, CDSN, CEP290, CHD4, CHERP, CHTOP, CIRBP, CKB, CLINT1, CLTA, CLTC, CLTCL1, CLU, COL1A1, COPA, CPSF1, CPSF2, CPSF4, CPSF6, CSRP2, CSTA, CSTB, CSTF3, CTPS1, CUL3, DAP3, DAZAP1, DCAF7, DCD, DCTN1, DCXR, DDB1, DDX1, DDX17, DDX18, DDX21, DDX24, DDX3X, DDX5, DDX50, DDX54, DDX55, DHX15, DHX30, DHX36, DHX57, DHX8, DHX9, DIMT1, DKC1, DLAT, DNAJA1, DNAJA2, DNAJC10, DRG1, DSG1, DSP, DTNA, DUT, DYNC1H1, DYNC1LI1, EBNA1BP2, EEF1A1, EEF1A2, EEF1B2, EEF1D, EEF1G, EEF2, EFTUD2, EIF2AK2, EIF4A1, EIF5A, EIF5A2, EIF6, ELAVL1, ENO1, ENO2, EPRS1, ERP29, EWSR1, EXOSC1, EXOSC10, EXOSC2, EXOSC3, EXOSC4, EXOSC5, EXOSC7, EXOSC8, EXOSC9, EYA3, F7, FAM120A, FASN, FAU, FIP1L1, FKBP8, FLCN, FLG, FNIP1, FOXK1, FOXK2, FTSJ3, FUBP1, FUBP3, FUNDC1, FUS, FYCO1, G3BP1, G3BP2, G6PD, GAA, GABARAP, GABARAPL1, GABARAPL2, GANAB, GAPDH, GART, GDI1, GEMIN5, GFAP, GLA, GLO1, GMPPA, GMPS, GNL3, GRB2, GRWD1, GSR, GSTP1, GTF2I, GTF3C1, GTF3C4, GTPBP1, GTPBP4, H1-0, H1-10, H1-2, H2AC1, H2AC8, H2BC13, H2BC21, H4C9, HACD3, HADHA, HADHB, HBB, HDAC1, HERC2, HNRNPA0, HNRNPA1, HNRNPA2B1, HNRNPA3, HNRNPAB, HNRNPC, HNRNPCL1, HNRNPD, HNRNPDL, HNRNPF, HNRNPH1, HNRNPH2, HNRNPH3, HNRNPK, HNRNPL, HNRNPM, HNRNPR, HNRNPU, HNRNPUL1, HNRNPUL2, HPRT1, HSD17B10, HSD17B4, HSP90AA1, HSP90AB1, HSP90B1, HSPA1B, HSPA1L, HSPA2, HSPA4, HSPA4L, HSPA5, HSPA6, HSPA8, HSPA9, HSPB1, HSPD1, HSPE1, HSPH1, HYOU1, IARS1, IGF2BP1, IGF2BP2, IGF2BP3, ILF2, ILF3, IMPDH2, IPO5, IRGQ, IRS4, JUP, KARS1, KBTBD6, KCTD12, KEAP1, KHDRBS1, KHSRP, KIF11, KIF5B, KLHL8, KPNA2, KPNB1, KRT1, KRT10, KRT13, KRT14, KRT16, KRT17, KRT2, KRT24, KRT3, KRT31, KRT33B, KRT5, KRT6A, KRT6B, KRT6C, KRT71, KRT75, KRT76, KRT77, KRT78, KRT79, KRT80, KRT82, KRT9, KYAT3, LANCL1, LARP1, LARP7, LDHB, LENG8, LGALS3BP, LGMN, LLGL1, LMNB1, LRRC74A, LSM12, LSM2, LTV1, LUC7L2, LUC7L3, LYAR, MAP1A, MAP1B, MAP1LC3A, MAP1LC3B, MAP1LC3C, MAP1S, MAP4K2, MAT2A, MATR3, MCCC2, MCM3, MCM4, MCM5, MCM7, MDH2, MIF, MMP2, MOV10, MPHOSPH10, MRPL23, MRPS15, MRPS22, MRPS26, MRTO4, MSH6, MSI2, MTAP, MTHFD1, MTOR, MTREX, MYBBP1A, NAP1L1, NAP1L4, NAT10, NBR1, NCBP1, NCBP2, NEDD4, NEK9, NFKB1, NHP2, NIF3L1, NIP7, NIPSNAP1, NIPSNAP2, NKRF, NME1, NOC3L, NONO, NOP53, NOP56, NOP58, NPM1, NSMAF, NSUN2, NUCLEOLIN, NUDT1, NUDT16L1, NUDT21, NUP155, NUP210, NUP88, NXF1, OLA1, P4HA1, P4HB, PABPC1, PABPC4, PABPN1, PAICS, PAIP2, PARD6B, PARP1, PCBD1, PCBP1, PCMT1, PCNA, PDCD6, PDHB, PDIA3, PDIA6, PDXK, PEBP1, PEF1, PFDN2, PFN1, PGAM2, PHB1, PHB2, PIP, PITX2, PKM, PLEC, PLOD1, PLRG1, PLS3, POLR1A, POLR2E, POLRMT, POP1, PPAN, PPIA, PPIL4, PPM1G, PPP1CC, PPP1R15A, PPP2CA, PPP2R1A, PPP2R2B, PRDX1, PRDX2, PRDX3, PRDX4, PRDX6, PRKAA1, PRKCI, PRKDC, PRMT1, PRP4K, PRPF19, PRPF38B, PRPF39, PRPF4, PRPF40A, PRPF8, PRPS1L1, PRSS16, PSMA5, PSMA6, PSMB1, PSMD1, PTBP1, PTGR3, PUF60, PURA, PURB, PWP1, PWP2, QPCT, RAB24, RAB3GAP1, RAB3GAP2, RANBP6, RASSF1, RASSF5, RBBP4, RBM14, RBM28, RBM3, RBM34, RBM39, RBMX, RBMXL2, RCBTB1, RCC2, RCN1, RCN2, RFC2, RFC4, RFC5, RIOX2, RMDN3, RNF25, RNMT, RNPS1, RO60, RPA1, RPL10A, RPL10L, RPL11, RPL12, RPL13, RPL13A, RPL14, RPL15, RPL17, RPL18, RPL18A, RPL19, RPL21, RPL22, RPL23, RPL23A, RPL24, RPL26L1, RPL27, RPL28, RPL3, RPL30, RPL31, RPL36, RPL37A, RPL38, RPL4, RPL5, RPL6, RPL7, RPL7A, RPL8, RPL9, RPLP0, RPLP1, RPLP2, RPN1, RPP30, RPS10, RPS12, RPS13, RPS14, RPS15, RPS15A, RPS16, RPS17, RPS18, RPS19, RPS2, RPS20, RPS23, RPS24, RPS25, RPS27A, RPS29, RPS3, RPS4X, RPS5, RPS6, RPS7, RPS8, RPS9, RPTN, RRP12, RRP15, RRP1B, RRP8, RRS1, RSL1D1, RSRC2, RTCB, RTRAF, RUVBL1, RUVBL2, S100A9, SAFB2, SAMHD1, SAP18, SART3, SDHA, SDHB, SEC16A, SEC23A, SEC24A, SEC24B, SEC24C, SERBP1, SERPINB12, SET, SF1, SF3B1, SF3B2, SF3B3, SFPQ, SGO1, SHMT1, SHMT2, SKIC8, SLC25A3, SLC25A4, SLC25A5, SLC25A6, SMARCA4, SMARCB1, SMARCC1, SMARCC2, SMARCE1, SMC1A, SMN1, SNRNP200, SNRNP27, SNRNP70, SNRPA, SNRPB, SNRPC, SNRPD1, SNRPD2, SNRPD3, SNRPE, SNRPF, SNRPG, SNU13, SOD1, SORL1, SPTAN1, SPTBN1, SQSTM1, SREK1, SRP14, SRP9, SRRM1, SRRM2, SRRT, SRSF1, SRSF10, SRSF11, SRSF2, SRSF3, SRSF4, SRSF5, SRSF7, SRSF9, SSB, SSBP1, SSR1, SSR4, SSRP1, ST13, STAU1, STBD1, STK3, STK4, STRAP, STRBP, SYNCRIP, TAF15, TARDBP, TCOF1, TCP1, TECR, TEX10, TFG, TGM3, THOC6, TIA1, TIAL1, TIMM50, TJP1, TMEM160, TMEM33, TNRC6B, TOE1, TOP1, TPI1, TPR, TRA2A, TRA2B, TRAP1, TRIM21, TRIM28, TRIM45, TRIP13, TRMT11, TRMT1L, TSLIG3A, TSR1, TSR2, TTBK2, TUBA1C, TUBA4A, TUBA4B, TUBB, TUBB1, TUBB2A, TUBB4B, TUFM, TXN, U2AF1, U2AF2, U2SURP, UBA1, UBA5, UBE2L3, UBE2R2, UGGT1, UPF1, USP39, VCP, VIM, VPS35, WBP2, WDFY3, WDR18, WDR45B, WDR5, WDR62, WDR77, WDR82, XPO1, XPOT, XRCC5, XRCC6, XRN2, YBX1, YBX3, YTHDC2, YWHAE, YWHAQ, YWHAZ, ZC3H13, ZC3H18, ZC3HAV1, ZCCHC3, ZCCHC8, ZCRB1, ZNF207, ZNF326, ZNF346, ZNF768
Column: NIHMS208952-supplement-4.xlsx-ATG8s_Wildtype-Interactor
Caption: including FNIP1, which was also found in association with GABARAP (Supplementary Tables S2 and **S3**)

Paper: PMC2901998 (part 2 of 3)
